Paper: PMC6043529
Source: Rummagene, which extracts columns of genes from supplementary tables. Genes are given as human symbols even where the study used another organism, and not in the table's order.

Column: 41598_2018_Article_28957.nxml--Top_25_up-regulated_mRNAs
Caption: (logFC) is greater than 2 and the corrected P value (FDR) is less than 0.0**1**  Differentially expressed mRNAs in HNSCC samplesmRNACST2PM20D1CA6CST4PRH1LCN1KLK1KRT35THRSPPRR27ACSM6HTN1BPIFA2DGAT2L6CCL28AMY1BNXPE4LPOKRT71PLIN1GPD1AWAT2KRT85OMGMPO
Genes (24): ARTN, CA9, CAMK2N2, COL10A1, COL4A1, DNMT3B, DPF1, FZD2, GJC1, GPRIN1, GRIN2D, HOXA10, HOXC6, HOXC8, HOXC9, HSD17B6, IL11, LAMC2, LOXL2, MFAP2, MMP11, MYBL2, SERPINH1, SNX10

Column: 41598_2018_Article_28957.nxml--Unnamed_4
Genes (25): ACSM6, AMY1B, AWAT2, BPIFA2, CA6, CCL28, CST2, CST4, DGAT2L6, GPD1, HTN1, KLK1, KRT35, KRT71, KRT85, LCN1, LPO, MPO, NXPE4, OMG, PLIN1, PM20D1, PRH1, PRR27, THRSP
